Paper: PMC9251357
Source: Rummagene, which extracts columns of genes from supplementary tables. Genes are given as human symbols even where the study used another organism, and not in the table's order.

Column: fimmu-13-900553.nxml--Human_gene
Caption: and the generation of knockout (KO) mice displayed increased susceptibility to invasive infection (89) (**Table 2**)  Available experimental knockout mouse in gasdermin family membersGSDMAGSDMBGSDMCGSDMDGSDMEDFNB59
Genes (5): GSDMD GSDMB GSDMC GSDMA GSDME

Column: fimmu-13-900553.nxml--Gasdermin_GSDM
Genes (6): PJVK GSDMB GSDMD GSDME GSDMC GSDMA
